Source: Rummagene, which extracts columns of genes from supplementary tables. Genes are given as human symbols even where the study used another organism, and not in the table's order.

Genes (5): CACNA2D4, COL7A1, MCC, MTNR1B, TMEM278
Column: 13148_2021_1198_MOESM2_ESM.xlsx-Sheet_12_Zn-Unnamed_6
Caption: effect sizes, and p values in linear analyses (limma) are provided in Additional file **2**  Additional file 2

Genes (9): C1orf54, CASP8, LRPAP1, LRRC47, MAD1L1, NPY1R, RBFOX1, RBMS2, SUCLG2
Column: 13148_2021_Article_1198.nxml--Gene
Caption: file 1: Figure S3, respectively; λ values are presented in Additional file 1: Table S**2**  Cord blood differentially methylated positions associated with Mn and Pb (FDR < 0.05)A2BP1LRRC47SUCLG2LRPAP1NPY1RMAD1L1–RBMS2C1orf54CASP8

Genes (33): ABCC1, ARID3A, BMF, CGREF1, CLEC11A, DNHD1, FASTKD4, FXYD1, GNAS, IL17C, KANSL1, KLHDC7B, LARP1, MYH14, NOTCH1, NPR3, OGFOD3, PLCH2, PON1, RAB11FIP2, SH3TC1, SLC12A7, SLC4A11, SLC9A1, SLN, STT3A, TFDP1, TMEM59L, TOR4A, UBTF, VCAM1, WDR20, XKR7
Column: 13148_2021_1198_MOESM1_ESM.docx-2-Associations_with_Pb_3
Caption: DNAm data were available for 36**1**  Additional file 1

Paper: PMC8605513
